Gene lists read by software from the paper's tables and supplementary files (Rummagene). Names were converted to human gene symbols, whatever the organism studied; row order is not kept.

Genes (11): CDK4, MCM7, MCM2, MCM8, MCM5, MCM6, CDK7, CCNB2, CDK16, MCM4, CDK5
Column: 13045_2022_1384_MOESM21_ESM.pdf-1-CDK2
Caption: (PANC-1-HOGA1-OE, PANC-1-HOGA1-KD) and set PANC-1 cell lines without transfection (WT) as control (Additional file **21**)  Additional file 21: Fig. S21. Protein expression changes in PANC-1 cell lines after HOGA1 knocked down and over expressed, related to Fig. 8. A The schematic work flow of validation experiments for the protein expression changes after HOGA1 knocked down and over expressed. B The volcano plot showing the proteins that significantly altered between PANC-1 cells with HOGA1 KD (left)/HOGA1 OE (right) and WT. The GO processes enriched by proteins upregulated in HOGA1 KD cell lines and downregulated in HOGA1 OE cell lines compared with WT are noted on the bottom. C Expression of proteins involved in cell cycle in the HOGA1 OE group, HOGA1 KD group and WT group. (n = 3 repeats per group)

Genes (9): ATM, RB1, AHCTF1, CDC27, CD2AP, TAOK3, AHR, MAPRE2, MAP4K5
Column: 13045_2022_1384_MOESM4_ESM.pdf-1-E2F1_TF_activity
Caption: at Ser 259, MAP2K2 at Tyr 222, MAPK1 at Ser188, and E2F1 at Ser 36**4**  Additional file 4: Fig. S4. Characteristics of PDAC patients with KRASG12D mutations. A The volcano plot showing the phosphosites that significantly altered between tumors with KRASG12D and with other types of KRAS mutations. B The heatmap indicating the phosphorylation abundance of RAF1, MAP2K2, MAPK1 across tumors with different KRAS mutations. C Kaplan-Meier curves for overall survival based on the phosphorylation of E2F1 at S364 (left) and based on the TF activity of E2F1 (right). D The box plots indicating the inferred TF activity of E2F1 (right), phosphorylation of E2F1 at S364 (middle) and the protein expression of E2F1 (left) across the tumors with diverse KRAS mutations. E IHC staining of E2F1_pS364 and E2F1 in tumors with different KRAS mutations. F The scatter plots indicating correlation between protein expression of E2F1 (green) and phosphorylation of E2F1 at S364 (red) with the TF activity of E2F1. G The heatmap revealing the expression patterns of E2F1’s TGs across the PDAC patients. Color of each cell shows the z scored FPKM of the mRNAs. H The scatter plot showing significance of correlation between proteins with their cognate mRNAs (y axis), versus the significance of protein’s Hazard ratio (x axis). Proteins negatively associated with patients’ overall survival are color coded in red. I The systematic diagram summarizing that the phosphorylation of E2F1 at S364 enhanced the cell proliferation process and led to poor prognosis in tumors with KRASG12D mutations. **** p < 1.0E-4, *** p < 1.0E-3, ** p < 1.0E-2, * p < 0.05, ns > 0.05

Paper: PMC9701038 (part 6 of 6)
